Paper: PMC3577998
Source: Rummagene, which extracts columns of genes from supplementary tables. Genes are given as human symbols even where the study used another organism, and not in the table's order.

Column: v1.xml-Table_2-Gene; v1.xml-Table_3-Gene
Genes (12): CITED2 CD160 NUCKS1 CTSZ TNF NR4A2 IER5 CFD ADM NFKBIZ SERTAD1 APBB3
